Paper: PMC8770861
Source: Rummagene, which extracts columns of genes from supplementary tables. Genes are given as human symbols even where the study used another organism, and not in the table's order.

Column: fnagi-13-817520.nxml--Gene
Caption: genes and average weights identified by the new model proposed in this article in **Table 4**  TOP30 gene genetic feature weightPRKYRPS4Y1PRKX| | PRXYRPS4Y2KDM5DEIF1AYTXLNG2PDDX3YUTYXISTKDM6AEIF1AXTXLNGTTTY10DDX58USP9YZFXDDX3XPPAPDC1BPOU2AF1ZFYDDX60FCRL1NT5EPTPRKCXCR5E2F5AFF3CXCL5FCRL2
Genes (25): FCRL1, PTPRK, POU2AF1, DDX3X, KDM5D, DDX60, E2F5, DDX3Y, CXCR5, CXCL5, PLPP5, ZFY, AFF3, RIGI, FCRL2, NT5E, RPS4Y1, RPS4Y2, ZFX, TXLNG, KDM6A, USP9Y, EIF1AY, EIF1AX, UTY
